Source: Rummagene, which extracts columns of genes from supplementary tables. Genes are given as human symbols even where the study used another organism, and not in the table's order.

Genes (5): TEAD1 OGN SERPINB1 HCRT STS
Column: btac797_supplementary_data.docx-2-Category
Caption: **Supplementary data**  Click here for additional data file

Paper: PMC9825772
